Gene lists read by software from the paper's tables and supplementary files (Rummagene). Names were converted to human gene symbols, whatever the organism studied; row order is not kept.

Genes (10): KRT10 KRT16 KRT17 KRT23 KRT20 KRT19 KRT18 KRT15 KRT24 KRT9
Column: mmc2.pdf-59-Ani
Caption: Supplementary appendix 2

Genes (9): KRT7 KRT16 KRT10 KRT4 KRT1 KRT5 KRT15 KRT9 KRT3
Column: mmc2.pdf-60-Ani
Caption: Supplementary appendix 2

Paper: PMC8651254
